Paper: PMC12501494
Source: Rummagene, which extracts columns of genes from supplementary tables. Genes are given as human symbols even where the study used another organism, and not in the table's order.

Column: MCO2-6-e70425-s001.docx-0-Cluster
Genes (9): C12orf57, C2, C3, C4A, C5, C6, C7, C9, SUPT20H
